Paper: PMC11572221
Source: Rummagene, which extracts columns of genes from supplementary tables. Genes are given as human symbols even where the study used another organism, and not in the table's order.

Column: 40246_2024_694_MOESM1_ESM.pdf-16-Unnamed_3
Genes (21): AHR, CYP1A1, CYP1A2, CYP2B6, CYP2C9, CYP3A4, CYP3A5, CYP4F3, CYP7A1, CYP8B1, EPHX1, GSTA1, GSTA5, GSTM1, GSTO1, GSTT1, SLC13A5, SLC1A2, SLC2A4, SLC2A6, SLC34A2

Column: 40246_2024_694_MOESM1_ESM.pdf-17-SLC25A18
Genes (9): ABCA8, ABCC1, ABCD2, SLC11A1, SLC1A5, SLC25A45, SLC26A5, SLC5A10, SLCO1A2
